Gene lists read by software from the paper's tables and supplementary files (Rummagene). Names were converted to human gene symbols, whatever the organism studied; row order is not kept.

Genes (36): ACOT7, ACTR2, AFDN, ANAPC5, ARID4B, ATM, BZW2, CTNNB1, CUL4B, CWC27, DDB1, DND1, DNMT3L, EXOSC10, GFM2, INTS7, KAT7, KDM2A, KDM3A, LDB1, MRPS9, NEK1, NFYC, NOC2L, PHF10, PPP2CB, PPP2R5C, SAP30BP, SCFD2, TCF20, THOC2, UTF1, UTP11, WDR43, WTAP, YLPM1
Column: 41598_2017_Article_17482.nxml--Protein
Caption: the chromatin of embryonic gonocytes in the developing mouse testis. Adapting our previously described methodology**1**  Chromatin-associated proteins identified in male embryonic germ cellsUTF1DND1DNMT3LWDR43ZFP326INTS7UTP11LKDM3AEXOSC10PHF10PPP2R5CTHOC2PPP2CBWTAPYLPM1NOC2LSUPT6CTNNB1NFYCKAT7LDB1ACTR2DDB1MRPS9SCFD2MLLT4KDM2AGFM2ATMANAPC5BZW2TCF20ACOT7CUL4BARID4BSAP30BPNEK1CWC27

Paper: PMC5722945
